Source: Rummagene, which extracts columns of genes from supplementary tables. Genes are given as human symbols even where the study used another organism, and not in the table's order.

Genes (242): USP10, CDC50B, TXNRD1, TMED3, MGAT5B, ZNF845, GABRQ, ASB16, SEL1L, ATL1, GSKIP, SCN4B, ATF5, ZNF814, FAM216A, ASMTL, MYH10, B4GALT5, UBL3, NHSL2, JMJD6, CHAMP1, HPS4, TM2D3, GRB2, RHNO1, MYBBP1A, MIEF2, KRT222, RRAD, PDE4C, USP25, HPRT1, SPRY3, PTMS, ABTB3, ZNF549, SEZ6, CDH13, NAA20, DOK4, ARL2BP, LONP1, RTN2, COL2A1, WNT10B, AMFR, PRR36, RALGAPA1, PLCB1, FBXO3, ALDH1A2, SERINC3, SLC9A7, ANKRD29, RANGRF, BEX1, NUDT4, DEPDC5, PSMC1, WBP11, TOX3, SEC23B, CCDC88C, CPLX3, GPR176, ARMC7, SREBF2, DDA1, GPHN, PDCD7, SCML2, GRM5, LIAT1, ZSCAN29, NKPD1, SIX4, NECAB2, MMP21, TEDC2, CPAP, LMTK3, CLCN4, DHX40, BRSK1, OPA3, CDK5R1, KCNIP2, RTN4R, DPP3, MAPT, PPM1F, NTHL1, CELF4, VSTM2L, OSBP2, LANCL3, KCND1, MAPK8IP2, MPP2, NEURL4, SLC35F4, ZNF726, RSPO4, MESP1, KCNA1, APP, SLC25A14, CLDN6, CBX8, XPNPEP2, GNB1L, POLR2A, CARMIL2, NR4A1, TIMM50, HLCS, ASB12, FGF14, SLC39A9, TMEM74B, ZNF91, TCEA2, SMIM10L2B, YPEL2, FBXL20, MOV10L1, ASB8, TLN2, SESN3, CBLN2, ZPR1, RTL9, SPRING1, IL17RA, TRIP11, ZSCAN5B, GOLGA8H, SCN4A, PHKB, ARL14EP, KNSTRN, ACTN1, KPNB1, ZC3H7A, RASGRP2, VCPKMT, PDXDC1, TSPYL2, DMWD, CHAF1B, DDX54, TUBG1, SSTR1, L1CAM, QTGAL, GDPD1, UBR7, MAFG, DDX6, KPNA3, CCT8, RASL10A, BSCL2, HS6ST2, RAB35, MMD, ALKBH5, GLCE, RNF6, SLC35E4, KLHDC4, TIMM22, PAK5, DENND6B, USP9Y, CLTC, VAPA, FXR2, DCC, UBE2L5, MOCS3, ZNF541, NOL4, SPRED1, FLT3, HLF, ZNF430, PGAP3, DUSP14, RMI2, TXNDC16, MESP2, LGMN, TMEM145, PRSS8, SHC2, PKP2, NPTXR, LTBP4, TAF4B, CHRM1, RASGRP1, MMP24OS, NF1, PPM1H, HCN2, RIC8B, PPP2R5B, ZNF626, TIMP2, NOG, GPR83, CCDC34, NMRK2, CABLES2, CSNK1G2, EEF1A2, SIRPB1, RPUSD4, NUDT11, HSPA8, CANT1, EPOP, DPF1, RILP, DDX55, FGD1, SIPA1L3, POLR3F, RFC5, XK, KPTN, SEH1L, SUMO3, MBTPS1, ELL, ZNF667, GNAS, ARSG, ARMCX1, SLC30A4
Column: elife-70779-fig8-data2.xlsx-Raw_enrichment_results-Unnamed_824
Caption: of the adjusted p-value of each term. See also Figure 8—source data 1 and **Figure 8—source data 2**  Enrichment results of the genes in the consensus module (colored ‘turquoise’)

Genes (244): OPA3, TRIP11, SP6, MTUS2, SLC32A1, GALC, DGKE, KATNAL1, EIF2S1, TK1, GRB2, GTPBP3, RAB26, SLC12A1, DDN, CDCA5, CBX8, DRG1, RORA, PIP4K2B, ARHGDIG, PRDM4, ZNF493, CDK16, ARHGAP36, HAP1, BLOC1S3, MYPOP, NIN, ZSCAN5A, ADNP, LGMN, SNN, NDEL1, SHANK3, LRRC37B, ZFP28, SENP3, MINAR1, ABR, TBC1D3L, CNTN5, SYNGR4, OPRL1, GRIK1, RITA1, AP3D1, GRIPAP1, SNPH, TEX30, UBE2S, STMN3, MAGED2, MAP4K2, RPA1, ZC4H2, PKIG, TMEM74B, SCARF2, NECAB2, KRT86, VRK1, KIF21A, SLC24A3, ZSWIM9, SSTR2, TRIM72, LSM12, CAPRIN1, WSB2, ANKEF1, CBX4, ARK2C, TUBGCP4, PARD6A, GPR162, MADCAM1, VPS53, KCTD1, NOG, INSM1, NETO1, BTBD2, CLTC, DYRK1A, PRKCG, BICDL2, SLX9, MPZL3, GPC3, MSL3, GNAL, MPPED2, ZNF473, RPGRIP1L, RSPH14, PDYN, CLMP, KATNB1, PAK3, TTC39C, FXYD2, SSBP4, TVP23B, AKAIN1, ZNF416, PARP2, TTC5, ARMH3, TUBG2, SLC25A14, TGFBR3L, ZNF66, SHBG, PFKM, TSPAN9, DBP, ALOX15, MEGF8, MLLT1, GNG3, UROS, GPR176, CHRNA7, DYRK1B, RNFT2, ARSF, FKBP1A, DENND6B, ARMH4, GALNT16, CBX6, C12orf75, HSPH1, CALM1, FXYD6, DHX40, REX1BD, ATL1, GALR2, TMEM121B, CES3, GDI1, BRMS1L, LSM14B, GIT1, DPF1, ZNF329, GDPGP1, VSTM2B, GPR137C, CDKL5, PNMA3, MIEF2, MBTPS1, BMERB1, AP1B1, PLEKHD1, ATP8A2, SIRT4, BUB1B, MFSD11, CDK8, RNMT, MAPRE2, CIAPIN1, XK, CITED1, ASB8, MN1, PPTC7, PTRH2, OSBP2, TBC1D24, CTU2, TCEAL1, RASGRP1, CCDC184, DPY19L2, CACNG4, CCDC92, DLEU7, NAALAD2, HSDL1, NOTUM, KIAA0513, HACD3, NLGN2, SHISA9, CDC50B, ADAMTS5, MAGED4B, CASK, PIWIL4, MTHFD1, RTL10, ZDHHC24, CHODL, MMP24, SBF1, ABTB3, SMIM10L2A, YWHAH, QPCTL, TPM1, RERG, EEF2, FGD1, PSMD3, LRRC37A, SEC23B, N4BP1, RTN3, NUDT21, TMUB2, RBFOX3, NUMBL, SPINT2, PABIR2, GAS7, BAHD1, MESP2, SRPRA, TRAPPC6B, ULK3, LAMP5, NTN4, MBD2, ARMCX3, KCNA5, GID8, KIF23, METTL15, ATP9A, REXO5, UNC79, YPEL2, PGAP3, TMEM132E, CHGA, UPK2, TNFRSF13C, MMD, POLRMT
Column: elife-70779-fig8-data2.xlsx-Raw_enrichment_results-Unnamed_825
Caption: of the adjusted p-value of each term. See also Figure 8—source data 1 and **Figure 8—source data 2**  Enrichment results of the genes in the consensus module (colored ‘turquoise’)

Genes (242): CA4, LRRC37A2, HSDL1, FGF13, HRK, GALR2, PTPRO, USB1, PPP2R5B, PABPC1L2B, PRMT8, MTHFD1, RUSF1, GRAMD1B, GALR1, SLC6A4, PLCXD1, UNC13A, BCL11B, HCN2, EFNB2, ARVCF, HS6ST2, SCN4B, POLR2C, ELAVL1, NUAK1, NEDD4L, DACT1, P3H3, LDAF1, CATSPERG, FAM219B, SMIM10L2B, GSE1, SLC43A2, NIN, MYH10, CACNG7, MOAP1, B3GLCT, AR, CBLN1, CABYR, DGKE, TTC9C, MAP3K10, PGAP6, SCG5, UNC45A, RFPL2, SYN1, VPS51, PNMA6A, CUX2, SLC9A5, LASP1, RHEBL1, PSPN, TIAM1, TXNDC11, PDHA1, NAA20, KRABD4, ZNF774, PTRH2, KANSL2, ADARB1, ATP6V0C, RTL8C, MAGED2, KICS2, NOVA2, CDH2, FUT1, UBE2L5, RHOT1, RTN4RL1, TFE3, WSCD2, CBX8, KCNA4, DISP2, STK35, CLTC, SLC39A9, G6PC3, KREMEN1, RNASEH2B, TBC1D16, WASF3, GNPNAT1, SUDS3, SIRPA, ERVK3-1, LIG3, PGS1, TK1, CEMIP, KLHL26, GRIN2D, NCAM2, ZFP64, TTC36, KLHL22, SPINT2, CTSF, MEAK7, PRDM15, ZBTB7A, CDT1, CCNE1, SENP8, PDHX, TP53BP1, CCDC184, CD27, DMWD, KCNJ6, RAB9B, ARMCX2, EFNB3, SLC35G6, SNAP25, ASB2, CHGA, RNF157, GLTPD2, TMEM143, HERC1, PPP1R16B, ST8SIA5, ZFTA, PARP2, ARHGAP36, ABCC1, MOCS3, FTO, SPAG4, NEFH, FOXRED1, TMEM229B, SBF1, KCNC3, GATC, EIF2AK4, SYNGR1, HPS6, SYTL5, SPATA7, SLC38A8, INPP5J, ZNF91, ACLY, FBXO33, ZBTB25, CCR10, GNAZ, ZNF582, COG1, INO80C, SNPH, LRRC49, FXYD6, SNAPC2, OGFOD1, RAC3, EGLN2, CCDC177, AP3D1, COPS2, SCO1, EPOP, GEMIN4, CHORDC1, DNAJC5, RAPGEFL1, EXOC3L2, PRR14L, ZIK1, LOC102724594, UBL4A, MAPK8IP2, RRP7A, PRDM4, CHRNA4, LINGO3, TTC7B, THAP11, NAPB, HRH3, ABHD12B, CBX4, KCNK15, ESCO1, ASB8, AKAP1, KRT81, PAK5, PSMD3, ELL, RPUSD2, ZNF470, USP51, ATXN7L3, HUNK, ZNF628, FGF22, ARSG, MPPE1, ZNF430, PLBD2, PRPS2, TMEM191B, ADAM12, CASKIN1, SLC37A4, SSTR1, TRPC5, TPM1, EPB41L3, SLC7A1, SHROOM2, FXR2, MRTFB, CNFN, SACK1G, MAP2K1, RNF6, ZNF213, TRPC6, SIRPB1, DNAJC24, KLHL33, GPR173, MSL1, INSM1, SESN3, AMDHD1, SLC2A13, FSIP1, PNPO
Column: elife-70779-fig8-data2.xlsx-Raw_enrichment_results-Unnamed_826
Caption: of the adjusted p-value of each term. See also Figure 8—source data 1 and **Figure 8—source data 2**  Enrichment results of the genes in the consensus module (colored ‘turquoise’)

Genes (242): RAB37, NOMO3, SLC8A3, KANSL2, CAMTA2, TMSB15A, FAAP24, RCCD1, TSPYL2, MOAP1, PTRH2, XPOT, PDPK1, PALM, CNTNAP1, RAD51, KRABD5, ZNF675, AKAP5, CDCA5, CEP126, SLC35D4, HYOU1, GABPB1, NLE1, MAP1S, TSHZ3, TBC1D16, MSL3, MPPED1, DOK5, ADAD2, ZSCAN22, CACNG8, SGSH, VAMP1, NF1, PNMA8C, CCDC87, DEPDC5, G6PD, SCARB1, SMIM17, TSPAN7, DGCR6, EDC4, INSM1, USP12, LRRC36, TTC8, NALF2, APP, CRTC1, MYPOP, HPRT1, PARN, ISM1, CSNK1G1, PLEKHD1, COASY, PI4KA, PNCK, CCDC120, NAPB, DHDH, CA12, KL, DAAM1, MIS18A, UNC45A, PCBP3, TAF4B, MARK4, ZNF530, USP10, BRAP, KATNB1, TIRAP, SCN3B, C16orf95, ZNF667, KRT8, BCAS3, HSPH1, CHD3, MGAT3, SHANK3, LRRK2, TIMP2, PPP5C, FANCM, CES5A, HUNK, TRAPPC2, ADPRM, ADAMTS10, THOC5, RIMS4, CRYM, ZBTB25, CREB3L3, SIRPA, RBM11, SPINDOC, SEC23A, PTPRM, PABPC1L2A, POLR2A, UNC119B, MAP1A, GID8, GNB3, XRCC1, GNG7, SMIM10L2A, SYNDIG1, PLD3, SLC39A6, PIP4K2B, CATSPERG, NFE2L1, ABHD12B, B4GALT6, NALF1, CACNB1, MMP15, SCN2B, PRPSAP1, ZNHIT2, SSTR2, SLC47A1, RPS6KA5, WIPF2, RASL10A, DUS1L, MCF2, RHBDL3, GARIN5A, MBTPS1, FBXW8, CORO1C, ZCCHC12, EIF4ENIF1, RUNDC3A, SH3KBP1, CBX4, ARL17A, SLC25A41, RAPGEFL1, ARL14EP, KCNG1, MSL1, MTMR4, INSYN2A, CTXN1, VSTM5, OTUB2, TMEM223, SMIM10L2B, MC4R, RCN1, RASD2, MLST8, ARG2, STK26, RNF112, CNTN5, GAS7, AFG3L2, KATNAL1, TSC22D3, UBR7, SACK1D, TLNRD1, INTS6, ZNF74, TMC2, POLRMT, CDK8, SCN4B, CACNB3, PARP11, RNF157, SLC9A7, SCAMP5, SYNGR4, TCEA2, AKAP1, RIC8B, CTIF, BMP4, ELK1, PPRC1, FJX1, HDAC5, CA4, EPN1, FMN1, BAHD1, TRIM9, SPIN2B, SRRM4, WSCD2, HEATR3, PIP4P1, EVL, THAP10, PCP4, PARP6, ABR, ELK3, EFNB3, CCDC184, STK35, JSRP1, CYTH2, KCNQ2, RILP, RAB40C, ZNF493, TUBA1B, SGSM2, SNAP25, GGN, GPR176, CABIN1, PLEKHA5, KCNG2, AAGAB, KNSTRN, TMEM25, RBM12, TRO, SPRING1, APMAP, ARL2BP, OR1F1, ASMTL, CBFA2T3, ATP1A3, SLC37A1, ZC3H7A
Column: elife-70779-fig8-data2.xlsx-Raw_enrichment_results-Unnamed_827
Caption: of the adjusted p-value of each term. See also Figure 8—source data 1 and **Figure 8—source data 2**  Enrichment results of the genes in the consensus module (colored ‘turquoise’)

Genes (244): UNC79, ZFP64, MNT, AP1B1, AKAP10, ADAM21, PNMA8C, ATP7B, SENP3, CHRNA4, CANT1, PGP, CFAP20, KANSL2, PPM1E, RDH11, SLC16A2, WDR74, ABTB3, BIRC2, LRRC37B, CRB3, ASPDH, PTPRA, ARCN1, FAM171A2, METTL2A, MPZL3, FASN, DEGS2, KCNAB3, ZG16B, VPS11, ZNF584, CMAS, INSL3, RHBDL1, PRPS2, PRPSAP1, PKNOX1, CHD3, LRRC4C, GAREM1, SLC66A2, CDK17, SPRED3, OTUB2, RND1, UBE2L5, SEH1L, KRT18, RAB12, UPB1, STAC2, ZNF219, PCNT, GNG7, STS, KIAA0513, GGN, ENDOV, DMXL2, IFFO1, ERCC2, UBE3B, UBR7, RASL11A, STARD5, AACS, STK35, UBE2O, TMEM272, TRAPPC6B, SLC26A11, PNPLA3, KIRREL3, ADAMTS5, ZXDB, FGD1, IKBKG, AKAP5, HS6ST2, SLC47A1, CA4, LIG4, TOP1, CACNB1, CRK, ZFP3, ANKRD24, ZNF134, FGF13, SPTB, C17orf75, KCTD2, NSF, EEF1A2, PGRMC1, PHF20, PORCN, C15orf61, APPBP2, PPIP5K1, LOC102724594, MBOAT7, DGCR2, MIEF1, MDGA2, CCDC177, PEG3, RNF43, CACNB3, ZSCAN5B, NPIPA7, ZNF91, YWHAB, MIS18A, FGF22, PLCXD1, SCO1, MARK2, KRT23, NRGN, RMC1, PDZD4, URB1, DYM, PNMA8B, B3GLCT, USB1, USP11, MEAK7, CBX8, USP5, PRPH, NOLC1, FBXO22, DDX28, MISP, FAM209B, MAP2K4, NR2E3, SYNDIG1, PRDM15, EIF2AK4, MAGEC3, ZNF778, PDXDC1, ZFP28, HEMK2, APMAP, ANKRD27, NRIP1, PISD, PANX1, TESC, ZMYM3, ATP6V0D1, HROB, NIPSNAP1, SNAP29, CDKN3, YWHAH, RTL8B, DDX24, GNS, GPR68, RNFT2, UBE2Z, CAPN1, SGSH, SPTBN2, ATP6AP2, MLX, BAHD1, HIPK4, COG1, MAP7D2, CYTH2, TASP1, ADAD2, NBEA, SMIM10L2A, FBXO31, PTPRE, GPRASP2, VPS51, MOCOS, KCNN4, CDC6, RPGRIP1L, KCTD1, EEF2K, RBFOX2, DIRAS1, RNF152, ZNF267, MTMR4, CIT, GRIK5, LMTK3, ZNF263, HECTD4, CIAPIN1, TCP11L1, WDR45, JKAMP, GCHFR, CELF6, ISM1, CNTN1, CCND2, HOMER3, HERC1, NOVA2, ELAVL1, SV2B, PIF1, GPATCH1, VPS33B, TRPC5, TMC2, SCN2B, WASF3, RSL1D1, USP51, TXNDC16, CCDC32, TRPC6, PTGES3L, LPCAT4, SHFL, KLHL22, GNAO1, TDP1, ZNF726, SART3, DNAJC24, RPA1, GGNBP2, LHB, SPPL3, AP1S2, ENTPD6
Column: elife-70779-fig8-data2.xlsx-Raw_enrichment_results-Unnamed_828
Caption: of the adjusted p-value of each term. See also Figure 8—source data 1 and **Figure 8—source data 2**  Enrichment results of the genes in the consensus module (colored ‘turquoise’)

Genes (241): RAB37, NONO, C12orf43, ADAMTS10, RYR1, TMUB2, HSPH1, SULT2B1, CCDC88C, SENP8, MAP2K5, RBFA, EBP, GINS3, U2AF1, RFPL2, MEAK7, KRT222, RPH3A, PEAK1, FXR2, PKNOX2, CSNK1D, BICDL1, LIN7B, RHOT1, DHRS11, GIT2, MTFMT, TSHZ3, ARHGAP44, TIGD3, POLR2C, PI4KA, SPIN2B, RCN1, EBF3, ZNF41, SLC8A3, IL17RA, ZNF132, TFF3, MED6, SLC9A6, TUNAR, GPR137C, RELCH, PRDM4, TMEM132C, ZNHIT2, STAC2, OTUB2, FBXO21, UBE2O, DPAGT1, SEPTIN5, CSTF3, CBX8, POLR3E, LRFN5, MAGED2, AVP, CABP7, CACNB3, SMIM10L2A, LNX2, SV2B, CDH2, ST8SIA2, PTPRA, KCNN1, SHROOM2, ENO2, PDGFD, RAD51, WDR88, CKMT1B, ZNF675, PSMD11, LYPD5, CEP126, NOP56, CYP24A1, CYGB, PLPPR3, FOXRED2, IFNAR1, NEFH, KL, GCH1, SUPT16H, SLC7A4, WNT3, HEMK2, MEX3B, RBBP7, CTCF, FLYWCH1, PNMA8A, STMN3, DIRAS1, GPR83, GSPT1, ZNF470, AFF2, MEIOC, ZGLP1, SAMM50, GPR12, ZSCAN5A, LRRC4B, GNPNAT1, FSD1, NUP88, NOL4, SPRYD3, POLR1G, RUNDC1, RCOR2, TIGD7, KRT17, ASMTL, WDR24, SGSH, CASK, NRIP1, CFAP20, WIF1, CORO1C, SLITRK4, STEEP1, RTN1, PRR14L, APPBP2, RTN4RL1, TIGAR, PSMC1, SLC43A2, JPH3, CALM3, GPRASP3, GP6, L1CAM, ZNF574, RNMT, ENTPD6, TMEM25, XKR7, BUB1B, CHRM1, BMERB1, TLK2, TTC36, ST8SIA1, SPATS2, GDPD1, APAF1, SPTBN4, CCT8, GPC3, URB1, GJD2, ACTN1, TRIM37, ADPRM, TOP6BL, KCNQ2, ARIH1, SGSM1, RTN2, RHOV, CYB561, TTC39C, SPTB, DNAAF2, FBXL20, PTPRT, SUGP2, HRK, ALOX12B, PHOSPHO1, MACROD2, DCLK1, ELOVL3, HTR2C, GPX2, API5, PALM, MYO16, RAB22A, GNRH2, KCNAB3, DDX6, PYGB, TUBB4A, RETREG3, VAPA, FHOD3, KRT23, WARS1, RND1, ATP7B, MTMR4, ZNF551, BCAS3, USP22, AMFR, THOP1, CPNE7, USP25, RNPS1, PIANP, NDRG3, AMER1, TRAPPC2, SLC26A11, MYO5B, ZNF134, TOMM34, MRTFA, DDX24, ESRP2, YJEFN3, TP53TG3D, ALG11, SPRED3, UNC79, USP10, FKBP11, ZDHHC15, PPHLN1, JPT1, GSE1, MAGIX, RAP1GAP2, FTO, PIF1, LYSMD2, EIF1AX, DKC1, NPTX1
Column: elife-70779-fig8-data2.xlsx-Raw_enrichment_results-Unnamed_829
Caption: of the adjusted p-value of each term. See also Figure 8—source data 1 and **Figure 8—source data 2**  Enrichment results of the genes in the consensus module (colored ‘turquoise’)

Genes (243): CHAC1, YWHAH, CYB561, AFF2, ZNF681, KCNH3, CCDC157, GINS1, FAM171A2, LINGO1, AVP, RPTOR, DBP, SLC35D4, NHS, C2CD2L, SNAP29, MAST3, EFL1, TP53AIP1, SRC, GNAS, TUBA8, NBR1, TCEAL1, MAGEE2, ABCA3, GLCE, C14orf132, MCOLN1, MED16, BAIAP2, ZNF154, OPA3, PBX4, PTPRA, CYGB, ATP2A2, TMEM25, TTC9, L3MBTL1, SYN1, HCCS, RPAIN, SHISA9, HAP1, MPPE1, CARMIL2, ARHGEF9, BCAS3, IDS, ALG11, CALM1, PLA2G15, CORO1C, MBD1, DACT3, MPND, P2RX5, FADS6, GALNT16, B3GLCT, SYT12, DOK5, USP51, ZC4H2, GBF1, KLHDC2, SYNJ1, NCAM2, SEZ6L, C16orf95, USP10, HES7, ARSL, RTL8C, KLHL13, TMEM191C, FGF13, FDX2, JMJD6, ARCN1, CKAP2, SMG8, SLC25A45, MPP1, PRICKLE1, YPEL2, SLC9A6, KRT23, GNB1L, FAM174B, GLT1D1, SYP, NPTX1, GNRH2, MISP, FERRY3, CSNK2A2, ARMC6, ZNF229, WDHD1, TNFRSF11A, DOK4, DTX1, RPRML, UPK2, KLHDC4, GCHFR, CDR2, PIWIL4, DNASE1L1, LRP3, MTFMT, GPX2, OR2C1, MDGA2, TBC1D25, GLRA2, NUDT21, ADAM11, SYN3, ANKS1B, TIAM1, HCN4, NXPH3, LTBP4, HSD17B12, TLK2, C20orf203, EFNB3, PYGB, PPP1R12C, RAB35, PCSK2, SLC25A15, TCP11L1, UBE3B, KCNJ12, PPP4R4, CAMKK2, USP12, ANKRD27, ZNF559-ZNF177, DNAJC28, FKBP11, RAB2B, ZNF671, ADNP2, CDK5R1, KIAA1549L, FBXW8, ACLY, CNKSR2, CELF4, SLC9A7, RHBDL3, ZNF317, GRIP1, TLE5, HNRNPL, FBXL20, MED6, CACNG2, ACE, ALOXE3, ST8SIA2, SLC26A11, NEUROD2, BMP4, PDCD7, PNMA8B, SIX4, C19orf73, ZNF521, CABP7, WDR25, ZNF304, ZNF512B, RILP, GPR162, RBM23, CBX4, MRM1, NOS1, ZNF582, KREMEN2, MAPRE2, TMOD2, TUBG1, RND1, STT3A, OTUB1, C2CD5, NBEA, RTN3, ABCC1, CAPN1, ZNF181, TRIP11, CLSTN3, SLC37A1, IGFBP6, OTUB2, CELF6, DISP2, ARF3, SPATA2L, GOT2, GRB2, ZNF57, PIGT, BIRC2, KIAA0513, ZNF324B, MCHR1, THUMPD1, PABPC1L2B, DPH1, GNG13, SYT3, CKMT1A, GRIA4, IRS2, FLT3, B4GALT6, PARVB, LZTS3, RAB15, DEDD2, CAPN12, FOXK2, CES5A, MAP2K4, VPS35, EEF1A2, TCERG1L, ELAC2, SEPTIN6, RYR1, GNPNAT1, CDIN1, RRP1B
Column: elife-70779-fig8-data2.xlsx-Raw_enrichment_results-Unnamed_830
Caption: of the adjusted p-value of each term. See also Figure 8—source data 1 and **Figure 8—source data 2**  Enrichment results of the genes in the consensus module (colored ‘turquoise’)

Genes (241): STRN4, CD163L1, PKMYT1, KCTD17, LDOC1, HYLS1, KL, TMEM132D, MSANTD4, ORC6, STMN3, FAM174B, CAMSAP3, MAP3K9, PIK3R2, COX10, FANCA, CCDC47, SCML2, CDK16, SUDS3, ANAPC7, SLC38A6, GPI, GRK2, ZCCHC2, CILP, VSTM2L, CLTC, PSD, ACLY, CPEB1, PARD6A, PPP1R3E, SLC7A6, STS, PDGFD, MEIS2, DNAAF2, NANP, SIRT4, PIN1, RASL11A, UBXN6, AFG3L2, ZNF324, GDPD1, BFSP1, DNMT3B, ARHGAP32, SYT5, LYSMD4, LARGE1, CRABP1, LGMN, SAMD10, DDX24, CACNA1F, ELK1, ZNF749, C17orf75, GINS1, CLTRN, EDN3, GPHN, CDKN3, MCTS2, P2RX6, P3H3, PUS7L, NEUROD2, ZNF77, GART, RANGAP1, BEGAIN, PFAS, RNF34, TTC7B, TMEM191B, CDKN2D, CBLN4, ARIH1, FBXO3, BCAT1, TOX2, BLTP3B, PLEKHD1, KLHL34, MAB21L1, GAREM1, FBXO34, TESC, DUSP3, CDH8, HSFX1, TTC9, CTU2, RBBP9, FAM117A, TBKBP1, YEATS4, AVP, MEIOC, MAGEE1, RAD51AP1, CHP1, PLPPR3, ATP2A2, PRPF40B, QPCTL, SHC2, RMC1, CCDC157, ARHGAP44, ASIC2, ARK2N, CA11, FKBP11, ZNF667, TIGD3, ZNF726, ACOT8, HPS4, PDCD7, KCTD2, CACNA1H, ARCN1, KCTD1, HUNK, TUBG2, RPA1, PIM2, TUNAR, KIAA0753, EFTUD2, HINFP, TLK2, SGSM2, NOS2, ATL1, ACACA, FLRT1, KIF23, CSTF3, RTL10, LZTS3, NPTN, HNRNPL, RFPL2, ZNF597, PDXK, DDX6, ENDOV, KRT17, FBXO31, LEO1, ARHGEF7, GINS3, KCNH4, RAB40B, MBD2, IFNAR1, SCYL1, SUGT1, SHISAL1, CD82, KATNB1, MYG1, PGAP3, TBC1D16, PPFIA3, ZCCHC12, NUMBL, VAMP2, GNA11, MRTFB, ZNF30, ZNF587B, ZC3H12B, HYOU1, JMJD6, DDRGK1, RWDD2B, UBQLN2, GSKIP, SVOP, CCNF, CAMKK1, BMP4, KLK5, MSL3, FAAP24, PABPC1L2A, TOMM40, DHX40, ARHGDIA, R3HDM4, FGF13, IDS, DNAAF9, SMIM10L2B, FUT1, SLC25A42, ZNF14, WNT10B, ZNF526, TMEM255A, GSE1, ARF3, GDI1, BAHD1, BRCC3, PPP2R2D, WDR4, RNF215, ZFTA, REXO5, AMER1, RAB15, WDR76, MTUS2, BAIAP2, INO80C, ZNF671, RPTOR, UBE2L3, RINL, GNAO1, CYB561, TOX4, EVPL, KCNAB3, RHOV, CALM3, DDX54, MFSD11, OGFOD1, VWA8, SESN3, APP, HS3ST2
Column: elife-70779-fig8-data2.xlsx-Raw_enrichment_results-Unnamed_831
Caption: of the adjusted p-value of each term. See also Figure 8—source data 1 and **Figure 8—source data 2**  Enrichment results of the genes in the consensus module (colored ‘turquoise’)

Genes (245): ARK2C, HS3ST3B1, UPK2, CLEC4G, AURKA, ZBTB45, NMT1, PRDM10, PROSER3, RBBP9, NUP93, TADA2A, KLK7, CLDN6, SNX32, ARMC7, ZNF549, RPUSD2, NANP, KAT7, RBM23, RPS6KA5, NPIPA7, RANGRF, NIN, LRRC49, NUDT21, MNT, TMEM117, VPS11, UBE3B, LSM14B, NETO2, MAMLD1, TSPAN18, TK1, CARM1, PGRMC1, UBE2I, MAPK6, STIP1, RITA1, YPEL2, VSTM2B, UBE2S, MADCAM1, KISS1R, CDKN3, SEH1L, VPS18, MAP3K9, TEX29, EGLN2, NOL4, KCNMB4, FAIM2, NBEA, LRRC28, DIAPH2, RBBP7, ARVCF, PSMD3, CLTC, HSFX1, AR, HAP1, GNB3, RTN4RL1, SHFL, C1GALT1C1, TRPC6, NECAB3, TRIM69, SLC2A14, CBX5, ZNF587B, BAIAP2, ACTR6, SIPA1L1, DNAJC5, DACT3, CDH7, TULP2, CDC50B, CCDC177, GAREM1, PRPS2, DDN, PTCHD1, ANKRD29, HACD3, LDAF1, OTUD5, ZNF93, DGCR2, RAB3A, SLC9A6, SLC35E4, TMEM132E, SACK1D, NDRG4, ZNF470, DMWD, TMEM191C, SHROOM2, PPP5C, RASD2, GCH1, CA4, ATRN, RNF215, PAFAH1B3, SLC7A1, DDX6, ABCG4, SYN1, SLC22A17, CLPTM1, ENDOV, KBTBD3, TOM1, FXYD7, MN1, GTSE1, GPN3, NOMO1, ACE, LOC122526780, EIF2S1, PORCN, SPIN3, WNT10B, BBS4, ARF3, SPIRE2, GART, CILP, CAPRIN1, MSL1, TEF, FRMPD4, CERS3, RAB39B, ADAMTS5, FBXL15, SLC35F4, TMPRSS6, PVALEF, KRAS, C16orf95, NLK, DCLK1, PPP1R3F, ANKRD13D, CYB561, USP31, CD276, SRRM4, KLHDC2, GPHN, SLC17A7, ANAPC7, PCDH8, GRIA4, KCNH4, MAGEC3, URB1, JPH3, GFOD2, SLC5A3, MIS18A, PKNOX1, TCEA2, UBL4A, KIF3B, AP3B2, LZTS3, TBC1D24, MMP15, LDOC1, ZSWIM3, DPYSL4, PSMD11, RIMBP2, FKRP, GH1, PRMT7, LRP3, RINL, NEXMIF, SPINDOC, DLK1, TBCD, MPP2, TM6SF2, SLC39A6, ATP2A3, CHRNA5, GALR2, SH3KBP1, ZNF814, CCT8, C14orf132, CELF5, RTF1, DGKH, KDM2B, CNMD, RNF152, AIRE, FBXO21, FUT1, SEC23B, CDT1, MFSD11, NPAS1, BEAN1, DNAAF9, ADAM11, FLT3, TPX2, SPRED1, PNPO, IFT38, RAB9B, KIAA1549L, ELAC2, CHAC1, CHGA, GDAP1L1, TLE6, AZU1, TIPE1, CABP1, PPP4R4, ALOX12B, SLC25A45, FBXO27, DDX25, COASY, MAPK1, NOTUM, VRK1, NDUFA9, CCR10
Column: elife-70779-fig8-data2.xlsx-Raw_enrichment_results-Unnamed_832
Caption: of the adjusted p-value of each term. See also Figure 8—source data 1 and **Figure 8—source data 2**  Enrichment results of the genes in the consensus module (colored ‘turquoise’)

Genes (246): COX10, PRR15L, RNF26, GCH1, GNB1L, MSANTD4, SLC2A3, RGS6, CEP126, DCLK1, WDR45, DHX40, WDHD1, PITPNB, ZCCHC18, TTC39C, ATP6V0C, DOP1B, MAGEC3, TSLIG3B, THAP11, MYH10, ARMH4, WNT10B, PCDH8, SCAF1, BTBD1, EIF2S1, MOCOS, MAMLD1, PMEPA1, NELL2, PCDH20, KIRREL2, NLRC3, DMKN, ESCO1, NPTX1, RNF157, UBE2G1, SLC7A1, ZNF628, TUNAR, EIF1AX, TM2D3, DNAAF9, SMPD3, ICAM5, TP53I11, CA4, PDE1B, USP27X, APPBP2, BICDL1, PVALEF, KLK10, UPK2, PLBD2, TMX3, RBFOX2, STK32C, LRFN1, TGFBR3L, INSYN1, RGS9, UNC119B, CTSA, PAFAH1B1, ABHD12B, RTL1, FSCN2, EARS2, RWDD2B, ASXL3, UBL3, ST8SIA5, HCN4, ANKRD34C, TOP1, SLC24A3, ANGPTL6, YIPF2, VMA12, MAGEE1, PRMT5, C11orf68, PRPS2, SOHLH2, BRCC3, MED16, CRYM, ACBD4, APLP2, PPP1CA, UBE2L3, DPH1, PDCD2L, GSKIP, QTGAL, RASD2, TUBA1B, SS18L1, PTPRR, PNMA8C, BCL11B, PORCN, GRIA3, ZNF682, SYNJ1, SLC8A3, CERK, TMEM97, GALNT8, ZSCAN1, CFAP20, TULP2, RAPGEFL1, DUSP14, F7, PRR19, SMIM17, CFAP410, MMP17, EBP, OGFOD1, NKRF, FGF13, HCCS, RHOF, ANO4, COASY, GPR68, BAIAP3, BICDL2, MOAP1, EFTUD2, SLC5A3, PDHX, G6PC3, RHEBL1, TRMT2B, TIMP2, B9D2, TANGO2, GIT2, AKAP11, ACE, ADISSP, FBXO3, MAPRE2, KCNH6, SLITRK4, FZR1, MAP1LC3A, KSR2, KLHL10, CDON, FAM216A, AP1S2, RAC3, RAD51, KCNK4, ZXDB, HCN2, OSBP2, ZNF778, SCYL1, TMLHE, ZNF544, CDK5R1, USP5, SSBP4, MED31, HES7, SAMD14, NOVA2, VCPKMT, U2AF1, CD99L2, GPN3, TNFRSF11A, MEIS3, ITPKA, ZNF512B, PDXDC1, KLHDC4, THAP10, ZNF416, AP1G2, LYSMD4, NALF2, PTPRS, TTC19, TCF25, URB1, SORD, CHODL, TMEM229B, JPT1, C20orf203, ZNF280B, LHB, CNTNAP1, FBXO31, GOT2, NPAS1, FBXO27, NPIPA9, PGS1, TLE5, CMTM1, MARK2, CHP1, GEMIN7, SEC14L4, RAI2, MTHFD1, XKR7, RETREG3, FITM2, CACNG4, MCTS2, HACD3, SREBF2, ZCCHC3, C19orf12, CDC25B, ACOT9, ITFG1, RACGAP1, C10orf95, PBX4, PJA1, BCL2L10, TM7SF3, SELENOV, PDXP, LIG3, ARL2BP, ZSCAN18, SLC37A4, MAP2K1, POLR2E, DDN, DPAGT1, AASDHPPT
Column: elife-70779-fig8-data2.xlsx-Raw_enrichment_results-Unnamed_833
Caption: of the adjusted p-value of each term. See also Figure 8—source data 1 and **Figure 8—source data 2**  Enrichment results of the genes in the consensus module (colored ‘turquoise’)

Genes (244): SNX32, SUMO3, ASIC1, PDPK1, WIPF2, CDH7, FBXO34, ZNF582, RPUSD4, ATRN, TINCR, ARL2BP, UNC119, RASGRP1, ICAM5, SERINC3, ERVK3-1, LTK, FSCN2, TIMP2, PNMA8A, RCOR2, CELF5, PRDM11, GRIK1, CACNG5, CD226, UBR7, FAM216A, MAP2K1, DDN, EID2B, ATP1A3, BECN1, SOHLH2, MSL3, MFSD12, ARHGDIG, GART, TMED3, TIMM29, ELL, DACT1, RNF128, MYBBP1A, XBP1, CES3, C14orf132, ZIK1, ENO2, ZFP90, CANT1, ZBTB25, CLTC, PHLDB3, MLX, ZNF544, ZNF181, NHSL2, TRIB3, RHEBL1, TMEM185A, ARG2, CCDC88C, SELENOV, ATP2A2, SSTR2, CAPRIN1, EBP, LANCL3, PRRG3, SPRING1, PPP1R9B, TBC1D22A, NPTN, INPP5J, ACBD4, ZWILCH, CBARP, NAA20, USP2, CDC25B, LIN7B, TNFRSF13C, SPPL3, RRP1B, THUMPD1, TIMM50, ZNF329, CATSPERZ, DUOX2, INO80C, SLC68A1, VRK1, RSPH14, TUBB3, ADAMTS8, GCHFR, PWWP2B, JPH3, TPX2, CARMIL3, SLC35E4, TTC9, NOL4, GNB5, POLRMT, VMA12, STOML1, SAMD10, BIRC2, CNKSR2, TRAPPC2, PRPSAP1, ENOX1, UBE2Z, TAOK3, KCNA1, FOXJ2, ACLY, MAGIX, CENPV, ARHGDIA, VAMP2, NCAM2, APPBP2, TUBA1B, TUBG1, RPTOR, ZNF213, TRAP1, NALF2, SMARCA1, TMEM200C, CTU2, SOCS7, AFF2, DNAJC28, GNPTAB, SCML2, PPP1R1A, TCP10L, SLC37A4, ARHGEF9, MED21, NAPA, PRMT1, HSP90AA1, SNAPC2, CCNA1, RMC1, TXNDC16, TBC1D10C, HYOU1, CMTM4, PCDH20, NUDT10, YPEL1, CCNE1, CX3CL1, FJX1, TLK2, PDE4A, SLC38A1, ZNF626, NKPD1, SLITRK4, CSNK2A2, ASB7, LRFN3, CCDC47, SGSM2, KLHL1, RBBP7, BBC3, SPRY3, CABYR, KBTBD3, CHAF1B, R3HDM4, TMEM229B, SEPTIN6, PRPH, BMERB1, CCDC188, RAP1GAP2, ZNF335, TBC1D25, CELF4, SIM2, ADPRHL1, SENP8, PNMA8C, DNMT3B, PGK1, PTPRT, ASIC2, PHKB, RBFOX2, RTL10, UBFD1, CD99L2, IGLON5, C2CD2L, C17orf100, HDAC5, EEF2K, GGT7, GUCY1A2, DCAF4, UBL3, KATNAL1, GAS7, PROSER3, CYP46A1, RAB35, SLC7A8, EDC4, CDC6, ZNF304, HS3ST3B1, DUS1L, ARMCX3, RAD51D, GID8, HDHD2, PPTC7, GCAT, ZNF93, HEXIM2, TM6SF1, CPNE7, BCL7A, TRHDE, FOXRED2, TSGA10IP, ATL1, RTF1, GGA3, UNKL, AP5S1, RAB22A, INSM1, ULK1
Column: elife-70779-fig8-data2.xlsx-Raw_enrichment_results-Unnamed_834
Caption: of the adjusted p-value of each term. See also Figure 8—source data 1 and **Figure 8—source data 2**  Enrichment results of the genes in the consensus module (colored ‘turquoise’)

Genes (241): RTN4R, TSHZ3, GALR3, CUX2, DACH1, CDKN2D, ACTR1A, BMAL2, WDR13, OSBP2, VPS11, KCTD17, FSIP1, POLR3E, SYNJ1, MYADML2, NECAP1, CYB561, ARG2, MAFG, ANKRD29, SPATS2, ESRRA, CD276, LCTL, CDT1, PDGFD, RTTN, IRGQ, SLX9, GLRA2, KRT222, AMER1, ZNF574, REXO5, EIF4ENIF1, TMEM132E, OTUB2, C11orf68, SYNE4, ZNF839, DEF8, CDKL5, RDH11, B3GNT4, RNF24, UBE2L5, PPTC7, ZNF530, KIRREL2, NXPH3, ESYT1, ZFYVE1, PPP1R3E, APP, HINFP, ADCY9, OTUB1, ZNF544, SELENOV, ALDOC, P2RX5, ZNF749, HAS3, RHOV, ARNT2, LONP2, CCNA1, ZNF66, KRT17, ASGR1, EFNA2, ZNF541, SPATA2L, RHOXF1, FMNL1, MAGED4B, PTRH2, CES3, GART, PUS1, PRPH, ATXN7L3B, SMARCD1, PITPNM1, OCRL, DCAF11, TP53RK, ZNF385C, DYRK1B, IDS, SRSF6, MAP1LC3A, AMIGO2, GSKIP, TTC19, EIF1AD, TRAPPC2, EPOP, TSPAN7, VSIG10L, GRB2, LRRC4C, ZFY, C12orf43, HLCS, SLC35F4, CIAPIN1, RPAP1, GPRASP1, KLHL1, RTL5, PFAS, PLD6, CACNG4, DEGS2, BCL11B, MNT, SYNDIG1, ZFP28, BAIAP2, MYO5A, NECAB3, TIAM1, GH1, TUBA1B, ZSCAN2, CX3CL1, DCTN5, HSD11B2, TRIP11, DCUN1D2, BLOC1S3, GATD3, FZR1, SLC5A3, PANK2, TM2D3, EEF1A2, LTK, CBX8, PIP5K1C, GSS, ALKBH8, ITPKA, PDHX, CFAP61, HYOU1, NSDHL, GPR137C, HEXIM1, SMIM45, CLCN7, CD99L2, ALKBH6, TMX3, MEIS3, HDX, PKIG, GINS3, RBP5, DDX28, FHOD3, POLR2E, KREMEN1, CPT1C, FLYWCH1, TCEA2, ARK2N, SARM1, KLHDC4, PNMA8B, PTGES3L, TUBG2, ZNF174, ISLR2, RETREG3, RASL10B, DYM, RHEBL1, SUDS3, COG1, XYLT2, SYT13, CANT1, TBC1D8B, AKAP5, GATC, ABCC1, PGAP6, INPP5A, KCTD1, CTXN1, ARVCF, CSNK2A1, KLHL34, GABRQ, GNAZ, NIN, DLG3, AASDHPPT, METTL2A, MAPK1, SIM2, TAFA5, SMARCA4, KLHL26, GNAS, DAAM1, PARP6, FDX2, KCNA5, LONP1, ANAPC7, SRPRA, CSNK1D, SLC39A6, PARPBP, FGF22, SLC25A15, HROB, THY1, ERICH6B, ADISSP, PTPRM, MAP2K4, C19orf73, REPS2, OPCML, ALOX15, CLCN5, MAP3K9, ARHGDIA, KATNAL1, SCO1, CACNG5, ZSCAN22, UBE2O, RNFT2, SHF, EID2B
Column: elife-70779-fig8-data2.xlsx-Raw_enrichment_results-Unnamed_835
Caption: of the adjusted p-value of each term. See also Figure 8—source data 1 and **Figure 8—source data 2**  Enrichment results of the genes in the consensus module (colored ‘turquoise’)

Genes (246): SPTB, RPS6KA4, ZNF830, KLHL42, NUDT10, PNMA1, SPC24, MAPK8IP3, INSYN1, CAMKK1, ABHD12B, CCR10, PDHA1, ZNF778, APC2, ZNF430, ADGRA1, RIOX1, ZNF382, CEMIP, AAGAB, MAP1LC3A, ZNF280B, CABP1, PTCHD1, DACH1, PNMA3, TLK2, TMEM255A, GGNBP2, ACY3, ERVK3-1, INSM1, KCNK15, CYGB, CARM1, ATP6V0D1, BCR, PRPH, HSPH1, HLCS, TUBA1B, SCRT2, GUCY1A2, MYO5B, SLC17A7, PIP5K1C, WARS1, AIRE, MMP24OS, GPRASP3, ZNF592, FLRT1, ANKRD27, KCNH4, GRIA4, PPFIA3, CBX8, FANCA, RABGGTA, KREMEN2, UBE2L5, NHS, SPOP, CBARP, CRTC1, CIAPIN1, CD27, FJX1, SFXN2, LGMN, RGS6, ALKBH6, MLLT1, CACNG4, HRK, GABRQ, CASK, ZMYM3, EID2B, CYP1A1, KBTBD6, GOT2, RDH11, GNPNAT1, MAP3K14, FOXRED1, ZNF74, ARMH4, SMIM17, PSMC4, SSTR3, TTC3, ADARB1, STMN3, FLOT2, ARHGAP36, SLC22A17, LDAF1, ANKRD54, VPS11, CYP46A1, API5, CAPS2, FAM156A, DDX24, PRPS1, SLC5A3, KCNH3, CDC25B, PRNP, RPAP1, ZNF549, ESRP2, CITED1, L3MBTL1, ZNF711, CELF6, XKR7, CUX2, CALM3, PIGQ, HEXIM2, PVALEF, N4BP1, ZNF584, EIF4ENIF1, MMP24, NOMO3, ADPRM, DEDD2, OPRL1, ABCG4, MOCOS, JKAMP, MZT1, VPS18, NAPA, ATF5, CHP2, HS3ST2, CACNA1G, GLRA2, CELF4, DPAGT1, ACTN1, PRR14L, PDE4A, GSS, CBX4, AP1S2, PIP4K2B, RNF24, TANGO2, SLC35C1, NSDHL, CLSTN3, DACT1, SLC25A15, MARK4, ELFN2, RAB37, TTC39C, KCNN4, TMUB2, CDH2, GPN3, RAP1GAP2, LETMD1, PSMD12, RANGRF, ZSWIM9, SRRM4, DYRK1B, FOXK2, NETO1, RASL10A, ST8SIA5, PCSK1N, SLC35A2, TUBG1, APPBP2, DOK6, GPR176, CST6, NEURL4, TSGA10IP, ACE, IFT38, HUNK, SLC8A2, SULF2, M6PR, TMEM106C, TJP3, ARHGAP44, DENR, CORO7, RGS9, RUNDC1, TRAF3, CAMKK2, CENPV, VRK1, PALM, GALR2, RNF41, NT5DC3, SPATS2, ZNF134, HAP1, POLR2C, ZC4H2, CTU2, PPP2R1A, GAS6, LTK, GRIK4, BRAP, UNC119, DNAJC28, TMEM185A, ALG12, ADAMTS10, GALNT9, GLTPD2, SLC30A4, VPS26B, LRRC57, CHRNA4, ADAMTS5, SIAH3, PGAP6, MAFG, ZNF493, CHTF8, CES4A, MYZAP, RAB12, SEPTIN3, SYNE4, FLCN, NOTUM, ELMOD1, RAC3, DOP1B
Column: elife-70779-fig8-data2.xlsx-Raw_enrichment_results-Unnamed_836
Caption: of the adjusted p-value of each term. See also Figure 8—source data 1 and **Figure 8—source data 2**  Enrichment results of the genes in the consensus module (colored ‘turquoise’)

Genes (246): AMN, CRY2, NTRK3, SCAF1, ZNF416, TBCEL, PCBP3, ZNF473, FBXW8, RAB3D, DACT1, B4GALT6, PIGQ, RPAP1, PSPN, SH3KBP1, EIF3L, SLC12A1, ARSG, TOX2, KCNH6, CHAC1, ZNF681, KL, C15orf61, DRICH1, THYN1, TUBG2, AP1B1, PTGR3, CDT1, CHAF1B, C2CD2L, EFNA2, PANK2, ATXN7L3, NDEL1, PRNP, EARS2, PPP4R4, ZNF410, UNC119B, PLK5, GRIN2D, MAP2K5, PRR14L, KCND1, RTN1, PSMD12, YIPF2, LASP1, CABYR, OSBPL8, VAMP1, CIT, PSMC4, SLC23A2, POLE, NSDHL, GALNT16, DHRS11, RLIM, PDXP, GABARAPL1, ARMC7, BCL11B, TIRAP, DEPDC5, POLR1G, GART, FAM216A, EIF2AK4, MATK, STOML1, ZNF74, HSPH1, HSD17B12, CBLN1, GAL, RALBP1, CRYM, SPATS2, RNF26, DNAJA3, JKAMP, DCAF4, ATCAY, TBC1D16, ATP2A3, ADRA1D, KPTN, CFAP410, LRRC4C, CCDC47, RAC3, ZNF714, CTCF, PRPSAP1, SLC2A14, TLNRD1, ALKBH8, SLC35A2, GRIA3, MIS18A, DCC, RIMS4, DYRK1B, POLR2C, LYPD5, DCX, TM9SF4, ARIH1, CHGA, FAIM2, TUBGCP4, MISP, KBTBD6, STIP1, ELAC2, CACNG4, BRAP, ACTN1, ACOT9, CPLX3, LIG3, RAI1, KLHL10, KCNH3, PNMA3, CDKN2D, PLA2G15, DUS1L, ACOT4, ZNF829, PTHLH, KLF5, RAI2, MINK1, ZNF546, CNTNAP1, PEG3, COL2A1, LOC102724594, TDRD12, DACT3, HOMER3, ZNF528, RORA, FSCN2, TRMT2B, GPR173, CPNE7, KRABD4, NAPB, HDHD2, ZNF287, ZNF317, KCNQ2, DBNDD1, SUCLA2, ABCB9, DOK4, RAB40B, EIF1AD, HSP90B1, NRXN2, RSPH14, MSANTD4, TSC22D3, SF3B2, PNMA6A, AS3MT, NBR1, RBM12, FAM110A, CDH8, CLIP3, CRHR1, HAUS2, NONO, SLX4, KBTBD7, MOV10L1, HECTD4, RNF34, DYRK1A, P2RX5, DHRS13, ZNF526, EML1, ANKRD52, ZNF132, KCNJ14, AP1S2, PRPH, PKMYT1, CHAMP1, NOTUM, TCF20, CSRNP2, ITGA3, ARHGAP44, ZSCAN22, ZNF551, BMP4, RAB40C, ATP6V0A1, ZC3H12B, JMJD6, AP1G2, TNK1, SCARF2, ACLY, SPIRE2, FMNL1, GPX2, CBX4, NOP9, SAMD10, GNG2, WDR25, TLK2, DPAGT1, CD99L2, SPAG4, KNDC1, UTP4, STK26, NUDT11, RWDD2B, DDX3Y, FHOD3, FAHD1, FAM222B, CBLN2, PRKCB, CA10, RBBP7, KCNE2, PTGIS, SETBP1, SLC9A5, MZT1, SLN, ALKBH6, MMP24
Column: elife-70779-fig8-data2.xlsx-Raw_enrichment_results-Unnamed_837
Caption: of the adjusted p-value of each term. See also Figure 8—source data 1 and **Figure 8—source data 2**  Enrichment results of the genes in the consensus module (colored ‘turquoise’)

Paper: PMC9005191 (part 80 of 167)
